Gene lists read by software from the paper's tables and supplementary files (Rummagene). Names were converted to human gene symbols, whatever the organism studied; row order is not kept.

Genes (35): NUFIP2, PRMT5, SPATA1, BACH1, GEMIN4, ATP5F1A, HSPA1A, U2SURP, OSBPL3, HSP90AB1, HSPA8, ASAP2, HRNR, GPR37, METTL3, HSP90AA1, SNED1, COX5A, SMYD4, PABPC1, WDR77, DHX9, LSM14A, LZTR1, HNRNPU, RPS27A, PABPC4, HNRNPR, SRGAP2, TOP2B, HNRNPK, CAPRIN1, TRAP1, HSPA1L, PPEF2
Column: CAS-115-1587-s001.docx-2-Protein_name

Paper: PMC11093212
